Source: Rummagene, which extracts columns of genes from supplementary tables. Genes are given as human symbols even where the study used another organism, and not in the table's order.

Genes (11): AKAIN1, BMPR2, CD300LB, ELP3, GBP3, IWS1, PLD1, RAB20, TP53INP1, TRAPPC9, TTC9
Column: 41598_2024_73970_MOESM1_ESM.pdf-1-Gene

Paper: PMC11445377
